Source: Rummagene, which extracts columns of genes from supplementary tables. Genes are given as human symbols even where the study used another organism, and not in the table's order.

Genes (8): STAT6, IL2, IRF4, IL10, GFI1, GATA3, IL13, IL4
Column: fmicb-07-00206.nxml--Gene
Caption: **4**  MiRNAs regulating Th2 cell differentiation and plasticityGATA3IL4STAT6IL13IL10IL2STAT5IRF4GFI1CMAFJunB

Paper: PMC4766295
